Paper: PMC3827779
Gene lists read by software from the paper's tables and supplementary files (Rummagene). Names were converted to human gene symbols, whatever the organism studied; row order is not kept.

Column: v1.xml--Unnamed_2
Genes (40): PSMA6 PSMC2 PSMA3 PSMA5 PSMD14 PSMD12 PSMD4 PSMC6 PSMA7 PSMD9 PSMA2 PSMC3 PSMB2 PSMB5 PSMB6 PSMD7 PSMB1 PSMG3 PSMC4 USP14 PSMC1 PSMD2 PSMD3 PSMB4 PSMD1 PSMD8 PSMC5 PSMA1 PSMG4 PSMD11 UCHL5 PSMA4 PSMB3 PSMD10 PSMB7 ADRM1 PSME4 PSMG2 PSMD6 PAAF1
